Paper: PMC12046914
Gene lists read by software from the paper's tables and supplementary files (Rummagene). Names were converted to human gene symbols, whatever the organism studied; row order is not kept.

Column: 13287_2025_Article_4327.nxml-Table_1-Gene
Genes (7): GAPDH, CAT, BGLAP, IL10, HMOX1, NQO1, RUNX2
